Paper: PMC8719711
Source: Rummagene, which extracts columns of genes from supplementary tables. Genes are given as human symbols even where the study used another organism, and not in the table's order.

Column: pone.0260888.s001.docx-0-Number; pone.0260888.s001.docx-1-Number; pone.0260888.s001.docx-2-Number
Caption: (DOCX)  Click here for additional data file
Genes (11): BBS9, C12orf57, C2, C3, C4A, C5, C6, C7, C9, PLAC8, SUPT20H
